Paper: PMC9174013
Gene lists read by software from the paper's tables and supplementary files (Rummagene). Names were converted to human gene symbols, whatever the organism studied; row order is not kept.

Column: IJG2022-5281846.nxml--Gene_symbol
Caption: reconstructed, including 22 pairs of the upcircRNA-downmiRNA-upmRNA network, as shown in Figure 5 and **Table 3**  The DEcircRNA-DEmiRNA-hub gene subnetworkKRASMETLMNB1CBFBCDC7KIF11MYBL2CBX3TFDP1HMGA1HMGA2E2F5IGF2BP3CDC25ASMC1APDGFB
Genes (11): MTUS1 ZFX PTBP3 RICTOR VPS13D PICALM FUNDC1 PUM1 MRPS35 MED13 DUSP16

Column: IJG2022-5281846.nxml--String_node; IJG2022-5281846.nxml--Gene_name; IJG2022-5281846.nxml--DEmRNA
Genes (16): HMGA2 TFDP1 LMNB1 SMC1A CBFB PDGFB CDC25A HMGA1 KIF11 MET CDC7 IGF2BP3 KRAS E2F5 CBX3 MYBL2
